Gene lists read by software from the paper's tables and supplementary files (Rummagene). Names were converted to human gene symbols, whatever the organism studied; row order is not kept.

Genes (63): MOSPD2, TREH, ACTC1, PRKX, TNNT2, DGKE, EFTUD2, UQCRH, NMD3, TMEM53, CRIP1, TTLL12, NSF, NIP7, TST, GMDS, SF3A2, DHX37, RDX, FBXL20, DDRGK1, ATP2A1, FBXO40, KCTD2, TPI1, ABCB9, VPS11, TMCO1, BLTP3A, ATG12, PCBD1, CUTC, SEC24B, ASPSCR1, PARVB, FERMT2, MED23, NDUFS8, SMN1, ZSWIM8, CSNK2B, FADS2, MON2, NIPBL, SOD1, RAB8A, PRMT1, TOMM7, RMDN3, LECT2, UNC45B, NOB1, CHORDC1, SLC67A1, PPIP5K2, PIGO, HPGDS, MDH2, CARMIL1, PKM, BAG2, TRAPPC11, MAN2B1
Column: pgen.1000537.s007.xls-myofilament_screen-Unnamed_6
Caption: abnormalities observed have been arranged into three categories that are described below and in **Dataset S6**  A comprehensive list of all genes identified in both RNAi screens.(0.23 MB XLS)  Click here for additional data file

Paper: PMC2694363
